Source: Rummagene, which extracts columns of genes from supplementary tables. Genes are given as human symbols even where the study used another organism, and not in the table's order.

Genes (133): A1BG, A2M, ACTB, AFM, AGT, AHSG, AMBP, APCS, APOA1, APOA2, APOA4, APOB, APOC1, APOC2, APOC3, APOD, APOE, APOF, APOH, APOL1, APOM, ATRN, AZGP1, B2M, BCHE, C1QA, C1QB, C1QC, C1R, C1RL, C1S, C2, C3, C4A, C4B, C4BPA, C4BPB, C5, C6, C7, C8A, C8B, C8G, C9, CD14, CD5L, CFB, CFD, CFH, CFHR1, CFHR2, CFHR4, CFI, CFL1, CLEC3B, CLU, CP, CPB2, CPN1, CPN2, CRP, ECM1, EFEMP1, F10, F11, F12, F13B, F2, F5, F9, FBLN1, FCN3, FETUB, FGA, FGB, FGG, FN1, GC, GPLD1, GPX3, GSN, HABP2, HBA1, HBB, HBD, HGFAC, HP, HPR, HPX, HRG, IGFALS, IGLL5, ITIH1, ITIH2, ITIH3, ITIH4, JCHAIN, KIF20B, KLKB1, KNG1, LBP, LGALS3BP, LRG1, LUM, MASP1, ORM1, ORM2, PGLYRP2, PLG, PON1, PROC, PROS1, PZP, RBP4, SAA1, SAA4, SERPINA1, SERPINA3, SERPINA4, SERPINA5, SERPINA6, SERPINA7, SERPINC1, SERPIND1, SERPINF1, SERPINF2, SERPING1, SHBG, TF, TTR, VASN, VTN, VWF
Column: mmc1.xlsx-Proteins-Gene_names

Genes (147): ACTB, ACTBL2, ACTN1, ADIPOQ, AFM, AHSG, ALB, ALDOB, AMBP, APOC2, APOC3, APOC4, APOM, AZGP1, BCHE, BTN1A1, C1QB, C1QC, C1RL, C2, C6, C7, CA1, CALML5, CALR, CAP1, CAT, CD163, CD5L, CDH5, CELSR2, CFD, CFH, CFHR1, CFHR5, CLC, CLEC3B, COL18A1, CPN2, CRTAC1, CST3, DCD, ECM1, EFEMP1, ENO1, F13A1, F2, F5, F9, FANCD2, FCGBP, FCN2, FERMT3, FETUB, FGA, FGB, FGG, FGL1, FN1, GAL3ST3, GAPDH, GGH, H3C15, HARS1, HBA1, HBB, HBD, HRG, HSPA5, IGF2, IGFBP2, IGLL1, ITGA2B, ITIH1, ITIH2, ITIH4, JCHAIN, KNG1, KRT1, KRT10, KRT14, KRT2, KRT5, KRT9, LDHB, LEP, LGALS3BP, LPA, LRRTM2, LUM, LYVE1, LYZ, MASP1, MASP2, MBL2, MINPP1, MMRN1, MYL9, NDUFA8, PDIA3, PGLYRP2, PKM, PLCD3, PLEK, PLTP, POSTN, PRDX2, PRG4, PROC, PROCR, PROZ, PTGDS, RNF14, RYR2, S100A6, S100A7, S100A8, S100A9, SAA2, SELENOP, SERPINA10, SERPINA4, SERPINA7, SERPINC1, SERPINF1, SH3BGRL3, SH3GL3, SHBG, SMPD1, SOD3, ST18, STIL, TFRC, THBS1, TLN1, TMSB4X, TNKS2, TTN, TUBA4A, TUBB1, VCAM1, VCL, VTN, VWF, XIRP2, YME1L1, YWHAZ
Column: mmc2.xlsx-M0-FEATURE

Genes (14): APOD, ATRN, C1R, C4A, C4B, CD14, CLU, CNDP1, GPLD1, LCAT, PON1, RBP4, TTR, VASN
Column: mmc2.xlsx-M5-FEATURE

Genes (20): A1BG, C9, CFB, CP, F13B, HP, HPX, ITIH3, LBP, LRG1, ORM1, ORM2, PIGR, PLG, SAA1, SAA4, SERPINA1, SERPINA3, SERPINA5, SERPINA6
Column: mmc2.xlsx-M6-FEATURE

Genes (14): APCS, APOA1, APOH, APOL1, C3, C4BPB, C5, CFHR2, CFI, DNAAF2, HPR, PROS1, SERPING1, TGFBI
Column: mmc2.xlsx-M7-FEATURE

Genes (10): ACTG1, CFL1, CHL1, DST, FLNA, HGFAC, MYH9, PPBP, RAP1B, TAGLN2
Column: mmc2.xlsx-M8-FEATURE

Paper: PMC13524742
